Source: Rummagene, which extracts columns of genes from supplementary tables. Genes are given as human symbols even where the study used another organism, and not in the table's order.

Genes (13): CMPK1, LMBRD1, SCN11A, TOM1L2, HSP90AB1, HOXD8, POLH, SNX14, ZCRB1, FGF4, PSMB1, MAPK6, PTP4A1
Column: 40575_2025_Article_141.nxml-Table_2A-Gene

Genes (16): TMEM229A, ITGA9, PNKP, ANGPTL7, SLC12A4, ARHGAP31, MBD6, KAT2B, RPS3A, KY, LOXL4, HIP1, KLHDC7B, CCDC78, BRAT1, STK32B
Column: 40575_2025_Article_141.nxml-Table_2B-Gene

Genes (28): MBD6, CCDC78, KAT2B, SNX14, ZCRB1, LOXL4, BRAT1, CMPK1, TMEM229A, EMC2, PSMB1, RPS3A, ARHGAP31, SCN11A, SLC12A4, POLH, HIP1, ITGA9, KLHDC7B, ANGPTL7, FGF4, KY, MAPK6, STK32B, PNKP, LMBRD1, TOM1L2, HOXD8
Column: 40575_2025_141_MOESM1_ESM.docx-0-Gene

Paper: PMC12063443
